Paper: PMC10570006
Source: Rummagene, which extracts columns of genes from supplementary tables. Genes are given as human symbols even where the study used another organism, and not in the table's order.

Column: main.nxml--Receptor_name
Caption: TLR1 and TLR6, TLR4 and TLR9 in recognizing Mtb PAPMs and initiating immune response (**Table 1**)  Host immune receptors interacting with Mtb ligands and the consequencesTLR2TLR3TLR4TLR7TLR8TLR9NOD2NPLR3Dectin-1Dectin-2MincleMCLDCARCR3DC-SIGNMRDCIRSP-ASP-DMBLSR-AMARCOSR-B1CD36CD163AIMAIM2Galectin-3Galectin-8Galectin-9
Genes (17): TLR4, TLR3, TLR8, MSR1, CD163, NR3C2, TLR2, CD209, TLR9, SFTPD, MARCO, CD36, TLR7, MBL2, CLEC4A, AIM2, NOD2
